Source: Rummagene, which extracts columns of genes from supplementary tables. Genes are given as human symbols even where the study used another organism, and not in the table's order.

Genes (11): SYN1, IDS, DDIAS, KHDRBS1, PPFIBP1, TNFRSF11A, RTL8C, BLVRA, NCAN, STRBP, EIF2S1
Column: v1.xml-Table_4-Unnamed_0

Paper: PMC7136011
